Source: Rummagene, which extracts columns of genes from supplementary tables. Genes are given as human symbols even where the study used another organism, and not in the table's order.

Genes (29): AHR AZU1 CCR6 CD86 CTLA4 CYP2E1 DDR1 DNMT1 DOK7 FOXP3 HLA-C IFNG IL10RA IL21R IRF7 LMO4 LTBR MAP3K5 MX1 PDCD5 PDGFA PRDM16 PTEN RNF5 RSAD2 S100A6 SFRP1 TNFRSF25 USP18
Column: Table_1.xlsx-Sheet1-AHR
Caption: differential methylated genes are not independent, but exhibit an interesting network (Figure 1 and **Supplementary Table S1**)  Interaction network among rheumatoid arthritis differential methylation genes  Click here for additional data file

Genes (39): AGPAT1 AHR ARSB AZU1 CCR6 CD86 CELSR1 CMTM5 CTLA4 CYP2E1 DDR1 DNMT1 DOK7 EN1 FOLR3 FOXP3 HLA-C IFI44L IFIT1 IFNG IL10RA IL21R IRF7 LMO4 LTBR MAP3K5 MX1 OAS1 PDGFA PRDM16 PTEN RAB20 RNF5 RSAD2 S100A6 SFRP1 TNFRSF25 USP18 XAF1
Column: Table_1.xlsx-Sheet1-AHR_1

Paper: PMC7417338
